Paper: PMC6037727
Gene lists read by software from the paper's tables and supplementary files (Rummagene). Names were converted to human gene symbols, whatever the organism studied; row order is not kept.

Column: Data_Sheet_1.docx-2-Gene
Caption: Click here for additional data file
Genes (12): SYK, CARD11, IKBKG, RELB, CARD10, RIPK2, BCL10, TLR4, RELA, NFKBIA, MALT1, CARD9
